Gene lists read by software from the paper's tables and supplementary files (Rummagene). Names were converted to human gene symbols, whatever the organism studied; row order is not kept.

Genes (15): DAG1, DTNA, DTNB, DTNBP1, SGCA, SGCB, SGCD, SGCE, SGCG, SGCZ, SNTA1, SNTB1, SNTB2, SNTG1, SNTG2
Column: pgen.0030090.st003.doc-0-Unnamed_0
Caption: several other genes that contribute to the DPC show evidence for recent selective sweeps (**Table S3**)  Evidence of Selective Sweeps at Genes Involved in the Dystrophin Protein Complex p values are from the test of the genomic window nearest the midpoint of the gene, and values in parentheses represent the minimum p value for all windows within the gene, which is reported if different from the midpoint p value.(71 KB DOC)  Click here for additional data file

Genes (20): ABCC11, ACOT11, ADH1B, ALMS1, CEACAM1, COLEC11, EDAR, ERCC6, F2, FUT6, FXR1, GNB1L, HERC1, NEUROG3, RNF135, RP1L1, RTTN, SLC24A5, SLC30A9, ZNF646
Column: pgen.0030090.st006.doc-0-population_differentiation_Fst_2
Caption: the consistency of population genetic methods for identifying selective sweeps from genomic variation data. **Table S6**  Evidence of a Selective Sweep by the CLR Test in the Most Extreme Genomic Regions Identified by Other Methods in the Hapmap AnalysisValues in parentheses indicate p values of the CLR statistic.(99 KB DOC)  Click here for additional data file

Paper: PMC1885279
